Paper: PMC12261852
Gene lists read by software from the paper's tables and supplementary files (Rummagene). Names were converted to human gene symbols, whatever the organism studied; row order is not kept.

Column: 12885_2025_Article_14501.nxml-Table_3-Gene
Genes (19): ANGPT2, BRCA1, CCND1, CCNE1, CDK2, CDK4, COL1A1, COL1A2, COL4A1, EIF4EBP1, HSP90AA1, HSP90B1, ITGA2, LAMC2, MET, MYC, OSM, PTK2, RHEB

Column: 12885_2025_Article_14501.nxml-Table_4-Genes
Genes (23): AKT1, ANGPT2, BRCA1, CCND1, CCNE1, CDK2, CDK4, COL1A1, COL1A2, COL4A1, EIF4EBP1, GSK3B, HSP90AA1, HSP90AB1, HSP90B1, ITGA2, LAMC2, MET, MYC, OSM, PIK3CA, PTK2, RHEB

Column: 12885_2025_14501_MOESM1_ESM.xlsx-KEGG_genes-PI3K_AKT_mTOR_Pathway_Genes
Genes (357): AKT1, AKT2, AKT3, ANGPT1, ANGPT2, ANGPT4, AREG, ARTN, ATF2, ATF4, ATF6B, BAD, BCL2, BCL2L1, BCL2L11, BDNF, BRCA1, C8orf44-SGK3, CASP9, CCND1, CCND2, CCND3, CCNE1, CCNE2, CD19, CDC37, CDK2, CDK4, CDK6, CDKN1A, CDKN1B, CHAD, CHRM1, CHRM2, CHUK, COL1A1, COL1A2, COL2A1, COL4A1, COL4A2, COL4A3, COL4A4, COL4A5, COL4A6, COL6A1, COL6A2, COL6A3, COL6A5, COL6A6, COL9A1, COL9A2, COL9A3, COMP, CREB1, CREB3, CREB3L1, CREB3L2, CREB3L3, CREB3L4, CREB5, CRTC2, CSF1, CSF1R, CSF3, CSF3R, DDIT4, EFNA1, EFNA2, EFNA3, EFNA4, EFNA5, EGF, EGFR, EIF4B, EIF4E, EIF4E1B, EIF4E2, EIF4EBP1, EPHA2, EPO, EPOR, ERBB2, ERBB3, ERBB4, EREG, F2R, FASLG, FGF1, FGF10, FGF16, FGF17, FGF18, FGF19, FGF2, FGF20, FGF21, FGF22, FGF23, FGF3, FGF4, FGF5, FGF6, FGF7, FGF8, FGF9, FGFR1, FGFR2, FGFR3, FGFR4, FLT1, FLT3LG, FLT4, FN1, FOXO3, G6PC1, G6PC2, G6PC3, GDNF, GH1, GH2, GHR, GNB1, GNB2, GNB3, GNB4, GNB5, GNG10, GNG11, GNG12, GNG13, GNG2, GNG3, GNG4, GNG5, GNG7, GNG8, GNGT1, GNGT2, GRB2, GSK3B, GSX1, GSX2, GYS1, GYS2, HGF, HRAS, HSP90AA1, HSP90AB1, HSP90B1, IBSP, IFNA1, IFNA10, IFNA13, IFNA14, IFNA16, IFNA17, IFNA2, IFNA21, IFNA4, IFNA5, IFNA6, IFNA7, IFNA8, IFNAR1, IFNAR2, IFNB1, IGF1, IGF1R, IGF2, IGH, IKBKB, IKBKG, IL2, IL2RA, IL2RB, IL2RG, IL3, IL3RA, IL4, IL4R, IL6, IL6R, IL7, IL7R, INS, INSR, IRS1, ITGA10, ITGA11, ITGA2, ITGA2B, ITGA3, ITGA4, ITGA5, ITGA6, ITGA7, ITGA8, ITGA9, ITGAV, ITGB1, ITGB3, ITGB4, ITGB5, ITGB6, ITGB7, ITGB8, JAK1, JAK2, JAK3, KDR, KIT, KITLG, KRAS, LAMA1, LAMA2, LAMA3, LAMA4, LAMA5, LAMB1, LAMB2, LAMB3, LAMB4, LAMC1, LAMC2, LAMC3, LPAR1, LPAR2, LPAR3, LPAR4, LPAR5, LPAR6, MAGI1, MAGI2, MAP2K1, MAP2K2, MAPK1, MAPK3, MCL1, MDM2, MET, MLST8, MTCP1, MTOR, MYB, MYC, NFKB1, NGF, NGFR, NOS3, NR4A1, NRAS, NRTN, NTF3, NTF4, NTRK1, NTRK2, OSM, OSMR, PCK1, PCK2, PDGFA, PDGFB, PDGFC, PDGFD, PDGFRA, PDGFRB, PDPK1, PGF, PHLPP1, PHLPP2, PIK3AP1, PIK3CA, PIK3CB, PIK3CD, PIK3CG, PIK3R1, PIK3R2, PIK3R3, PIK3R5, PIK3R6, PKN1, PKN2, PKN3, PPP2CA, PPP2CB, PPP2R1A, PPP2R1B, PPP2R2A, PPP2R2B, PPP2R2C, PPP2R2D, PPP2R3A, PPP2R3B, PPP2R3C, PPP2R5A, PPP2R5B, PPP2R5C, PPP2R5D, PPP2R5E, PRKAA1, PRKAA2, PRKCA, PRL, PRLR, PSPN, PTEN, PTK2, RAC1, RAF1, RBL2, RELA, RELN, RET, RHEB, RPS6, RPS6KB1, RPS6KB2, RPTOR, RXRA, SGK1, SGK2, SGK3, SOS1, SOS2, SPP1, STK11, SYK, TCL1A, TCL1B, TEK, TGFA, THBS1, THBS2, THBS3, THBS4, THEM4, TLR2, TLR4, TNC, TNN, TNR, TNXB, TP53, TSC1, TSC2, VEGFA, VEGFB, VEGFC, VEGFD, VTN, VWF, YWHAB, YWHAE, YWHAG, YWHAH, YWHAQ, YWHAZ

Column: 12885_2025_14501_MOESM1_ESM.xlsx-Final_Genes-Genes
Genes (14): ANGPT2, BRCA1, CCND1, CCNE1, CDK2, CDK4, COL1A2, COL4A1, EIF4EBP1, HSP90B1, LAMC2, MET, PTK2, RHEB

Column: 12885_2025_14501_MOESM1_ESM.xlsx-miRTarbase-BRCA1
Genes (16): ANGPT2, BRCA1, CCND1, CCNE1, CDK2, CDK4, COL1A2, COL4A1, EIF4EBP1, HSP90B1, ITGA2, LAMC2, MET, MYC, PTK2, RHEB

Column: 12885_2025_14501_MOESM1_ESM.xlsx-miTDIP-ITGA2
Genes (20): ANGPT2, BRCA1, CCND1, CCNE1, CDK2, CDK4, COL1A1, COL1A2, COL4A1, EIF4EBP1, HSP90AA1, HSP90AB1, HSP90B1, ITGA2, LAMC2, MET, MYC, OSM, PTK2, RHEB
